Paper: PMC5390115 (part 6 of 38)
Source: Rummagene, which extracts columns of genes from supplementary tables. Genes are given as human symbols even where the study used another organism, and not in the table's order.

Column: mmc7.xlsx-DE_Lists-Unnamed_14
Genes (698): ABTB2, ACAD9, ACADS, ACKR3, ACTL6A, ACTR1B, ACTR5, ADAMTS12, ADAMTS4, ADCY4, ADCYAP1R1, ADGRL4, AGR2, AGRN, AIF1L, AKAP1, ALAS2, ALDH1A1, ALOX15, AMOT, AMT, ANGPTL4, ANK3, ANKRD13A, ANKRD6, ANLN, ANO5, ANP32A, ANTXR2, APLNR, APPL2, ARFGEF1, ARGLU1, ARHGAP11A, ARHGAP12, ARHGAP28, ARHGAP35, ARHGAP4, ARHGEF1, ARHGEF26, ARHGEF39, ARMCX2, ARRDC3, ASPHD2, ASPM, ASS1, ATAD2, ATL2, ATP8A1, ATP8B1, ATP8B4, B3GALNT1, B3GNT5, B4GALNT4, BCLAF1, BLM, BMPER, BORA, BRIP1, BST2, BTBD3, BUB1B, C1GALT1, C1QTNF6, C1orf226, CADM1, CADM4, CADPS2, CARD10, CARMIL2, CARTPT, CASP6, CBLN2, CBX5, CC2D2A, CCDC102B, CCDC138, CCDC14, CCDC150, CCDC169, CCDC34, CCDC69, CCDC85A, CCM2L, CCSAP, CD200, CD200R1, CD24, CDC42EP3, CDC6, CDC7, CDCA2, CDCA4, CDCA5, CDCA7, CDCA7L, CDH10, CDH13, CDH2, CDH3, CDH5, CDK14, CDK2, CEACAM1, CENATAC, CENPE, CENPF, CENPM, CENPQ, CEP162, CEP55, CEP78, CFAP210, CHAF1A, CHCHD7, CHD1L, CHEK1, CHN1, CHRM3, CHST2, CIP2A, CKAP2, CKAP2L, CLDN1, CLDN6, CLSPN, CLSTN3, CNTN4, COL11A1, COL21A1, COL22A1, COL24A1, COL2A1, COL4A5, COL6A3, CORO2A, CPM, CPT1C, CRABP2, CRACR2A, CRISPLD1, CROT, CSRP2, CTBP2, CTNNAL1, CTNNBIP1, CXCL12, CXCL2, CXXC5, CXorf38, CYB5A, CYP7B1, CYYR1, DCBLD1, DCC, DCLK2, DDX11, DDX28, DDX60, DENND2C, DEPTOR, DIAPH3, DIO2, DIPK1C, DNASE1, DNMT3A, DOK4, DPM3, DPP10, DPPA4, DSC2, DTYMK, DUSP6, E2F2, E2F5, ECHDC2, EDARADD, EEF1AKMT1, EFCC1, EFNA1, EGFL8, EGLN2, EHD3, EHMT2, ELK3, ELOVL6, EMCN, EML4, ENOX2, ENPP1, ENPP2, EPB41L2, EPB41L3, EPB41L5, EPCAM, EPHA4, EPHA7, EPHB4, EPS8L1, EPSTI1, ERAP1, ERCC6L, ESPL1, ESRP1, ETS2, ETV1, EXOC3L1, EZH2, F2R, FABP5, FADS2, FAM107B, FAM13C, FAM193B, FAM20A, FAM81A, FANCG, FANCI, FAR2, FAT4, FBXL2, FBXO48, FBXO5, FEN1, FGA, FGB, FGF10, FKBP1B, FKBP5, FLRT3, FOXM1, FOXP1, FREM2, FRZB, FZD1, GAB1, GABBR1, GALNT12, GALNT14, GAP43, GATA6, GBP2, GCA, GCNT1, GDPD5, GEMIN4, GGCT, GGCX, GGH, GIMAP1-GIMAP5, GIMAP4, GIMAP5, GIMAP6, GINS1, GINS2, GIPC2, GIT2, GJA4, GJA5, GLUD2, GNB4, GOLM1, GPC6, GPER1, GPIHBP1, GPRASP2, GSAP, GSTM1, GTF2I, GTSE1, GZF1, HACD3, HACD4, HAND1, HAS2, HAUS5, HBA1, HBZ, HDAC2, HDDC2, HELLS, HMGA2, HMGB1, HMGB2, HMGB3, HMGN3, HNRNPA0, HNRNPA2B1, HOMER1, HOOK2, HPGD, HSP90B1, ID1, ID2, ID3, IFI35, IFI44L, IFIH1, IFIT1, IFITM2, IGDCC3, IGFBP4, IKZF2, INAVA, INCENP, INKA1, IPO9, IQGAP2, IQGAP3, IRF2BP2, ITGA8, JAM3, KANK3, KAT2B, KCNQ1, KHDRBS3, KIF11, KIF15, KIF23, KIF26A, KIF4A, KL, KLF12, KLF8, KLHL9, KNL1, KNOP1, KPNB1, KRIT1, LCLAT1, LDB2, LFNG, LIFR, LIN7A, LINGO1, LPL, LRATD2, LRFN5, LRIG3, LRP6, LRRC27, LRRC32, LRRC55, LRRC8D, LRRCC1, LRRN1, LSAMP, LUZP1, LY6E, LYN, LYPD6, LYPD6B, LYZ, MAB21L3, MAF, MAFB, MAGEF1, MAP2K6, MAP9, MAPK11, MAPK12, MARCHF8, MAZ, MBD3, MBLAC2, MBNL3, MCCC2, MCM2, MCM3, MCM4, MCM6, MCM7, MCM8, MET, MEX3A, MICAL1, MIS18BP1, MKI67, MMD, MMP16, MPG, MPND, MPO, MRC1, MRPL17, MTA1, MTERF3, MTF2, MTFMT, MTG1, MTMR8, MTSS2, MTUS1, MX1, MYD88, MYO5C, MYO7A, MYORG, NALF1, NASP, NBN, NCAPD2, NCAPD3, NCAPH, NCAPH2, NCKAP5, NCOA5, NDC1, NDC80, NDOR1, NDUFB10, NECAP2, NEK2, NEK3, NEO1, NHLRC2, NHLRC3, NHSL2, NIPSNAP1, NKTR, NOP58, NOSTRIN, NPAS2, NPR3, NPTN, NPY5R, NRARP, NRP1, NT5C, NUCKS1, NUDT14, NVL, NXPH2, NYAP1, NYNRIN, OAS1, OAS2, OAS3, OCLN, OIT3, OLFML3, OTULINL, OXSR1, PABPC4L, PAFAH1B3, PALM, PALMD, PAQR8, PARM1, PARP1, PARP8, PARP9, PBX2, PCDH17, PCDH18, PCDH7, PCDHB5, PCGF1, PCTP, PDCD4, PDIA3, PDIA4, PDS5B, PFN1, PGGHG, PHKA1, PHLDB2, PHOSPHO2-KLHL23, PIK3R3, PIP4K2B, PKN3, PKP2, PKP4, PLCE1, PLEKHA7, PLEKHJ1, PLK2, PLK4, PLLP, PLXDC2, PNISR, PNRC2, POLD3, POLE, POLQ, POP7, POSTN, PPARGC1A, PPL, PPM1H, PPP1R13B, PPP1R9A, PRAM1, PRC1, PREX2, PRND, PROCR, PSIP1, PSPC1, PTGER3, PTMS, PTPN13, PTPRD, RAB30, RABL6, RAD18, RAD51AP1, RAD54B, RALB, RAMP2, RAPH1, RASGRP2, RASGRP4, RBM34, RBMS3, RBP1, RCAN2, RDX, REC8, REV1, RFC2, RGS14, RHOBTB3, RHOU, RIGI, RILP, RMI2, RNASE1, RNASEH2C, RNF138, ROBO1, ROBO2, RPA1, RPS6KB2, RTKN2, S100A16, SAMD5, SAMHD1, SAMSN1, SAYSD1, SBSPON, SCAMP5, SCARB1, SDCBP, SELENOP, SELPLG, SEMA3A, SEMA4C, SEMA6A, SEMA6D, SEPTIN11, SERPING1, SESN3, SFRP1, SFT2D3, SGO2, SH3TC1, SHCBP1, SHE, SIRPB2, SIX5, SKA2, SKP2, SLC16A2, SLC16A4, SLC1A3, SLC25A30, SLC35G1, SLC38A5, SLC39A8, SMAGP, SMARCC2, SMC2, SMC4, SMN2, SMTNL1, SMTNL2, SMYD3, SNCAIP, SNN, SNUPN, SNX2, SOX6, SP110, SPATA7, SPECC1, SPEF2, SPIN4, SPINK5, SPOCK1, SSBP2, ST14, ST6GAL1, ST6GALNAC3, ST8SIA1, ST8SIA4, STAB1, STAP2, STAR, STAT1, STAT6, STMN1, STPG1, STXBP5L, SULT4A1, SUSD4, SUV39H1, SV2A, SYNPO, SYNPO2, SYT13, SYTL5, TACC3, TAGLN, TARBP1, TASOR, TBC1D2B, TCF19, TDO2, TEAD2, TEAD4, TEK, TELO2, TFCP2L1, TGFBR3, THOC1, THSD1, THSD7A, THY1, TIAM1, TK1, TLE4, TLN2, TMCO4, TMEM100, TMEM218, TMEM273, TMEM88, TMOD2, TNC, TNFRSF11A, TNFRSF1B, TNFSF10, TNIK, TNR, TNRC18, TONSL, TOPORS, TPM2, TRAF4, TRIB2, TRIL, TRIM14, TRIM25, TRIM5, TRIM6, TRIOBP, TRIP13, TSPAN18, TSPAN7, TTC13, TTR, TUBB1, TXNIP, U2SURP, UBE2L6, UBTF, UFC1, UHRF1, UNG, USHBP1, USP1, USP13, USP25, USP6NL, UST, UTP20, VAMP5, VASH2, VAX1, VEGFC, WDHD1, WDR18, WDR4, WDR76, XAF1, XDH, YAP1, ZCCHC24, ZFYVE16, ZGRF1, ZMYND8, ZNF467, ZNF554, ZNF624, ZNF641, ZNF93, ZWILCH

Column: mmc7.xlsx-DE_Lists-HUVECs_Experiment_2_HUVEC2
Genes (1541): A4GALT, ABCA6, ABCA7, ABCC1, ABCC3, ABCC4, ABCG1, ABCG2, ABHD12, ABI3, ABLIM3, ABR, ABTB1, ACAA2, ACADVL, ACE, ACKR3, ACP5, ACSS1, ACTN1, ACVR1, ACVR1B, ACYP2, ADA2, ADAM15, ADAM17, ADAM19, ADAM22, ADAMTS1, ADAMTS18, ADAMTS4, ADAMTS7, ADCY4, ADCY9, ADGRG1, ADGRL1, ADIRF, ADM, ADORA2A, ADPRH, AEBP1, AGAP1, AGBL5, AGO1, AGO3, AGPAT1, AGPAT2, AGPAT4, AHCYL1, AHCYL2, AHNAK2, AHRR, AIF1L, AK3, AKAP13, AKR1B1, AKR1C3, AKT3, ALAS1, ALDH1A2, ALDH2, ALDH6A1, ALPK3, AMACR, AMBRA1, AMDHD2, AMFR, AMPD2, ANKDD1A, ANKH, ANKRD33B, ANKRD55, ANO10, ANO5, ANPEP, ANXA11, AOX1, AP1B1, AP2A1, AP2A2, AP4M1, AP5B1, APBB1, APCDD1, APH1A, APH1B, APOBEC3F, APOE, APOL3, APOL6, APOLD1, APP, AQP1, AQP3, ARAP1, ARAP3, ARFGEF2, ARG2, ARHGAP20, ARHGAP31, ARHGAP32, ARHGEF17, ARHGEF3, ARHGEF40, ARHGEF6, ARID5B, ARIH1, ARL4A, ARL4C, ARL4D, ARLN, ARNT, ARPC1B, ARPIN-AP3S2, ARRB1, ARRDC2, ARSA, ARSD, ASAP3, ASCC1, ASMTL, ASS1, ATF7, ATF7IP, ATG13, ATG14, ATG9A, ATG9B, ATP1A1, ATP2A3, ATP2B1, ATP6AP1, ATP8B2, ATP9A, ATRN, ATXN3, B2M, B3GALT4, B3GALT6, B3GAT3, B3GNT2, B3GNT7, B3GNT9, B4GALT1, BAALC, BACC1, BACE1, BACE2, BACH1, BAD, BBC3, BCAM, BCAT1, BCKDHA, BCKDK, BCL2L11, BCL3, BCL6, BCL6B, BEX3, BGN, BHLHE40, BICRAL, BIRC6, BLMH, BMERB1, BMF, BMP1, BMPER, BMPR2, BNIP3L, BORCS6, BRD3, BRF1, BRI3, BRK1, BRWD1, BSCL2, BSG, BTG1, BTG2, C11orf96, C14orf93, C1QTNF5, C1QTNF6, C1RL, C1orf21, C1orf54, C8orf44-SGK3, C8orf82, CA11, CA4, CACFD1, CACNG6, CADM4, CALCOCO1, CALCRL, CALHM2, CALML4, CAMK2D, CAMLG, CAMSAP2, CAPN1, CAPNS1, CAPZB, CARD10, CARD6, CARHSP1, CASK, CASKIN2, CASP2, CBX4, CBY1, CCDC112, CCDC149, CCDC184, CCDC28A, CCDC68, CCDC69, CCDC71L, CCDC85A, CCDC92, CCM2L, CCNG2, CCNI, CCNJ, CCNY, CCSER2, CD109, CD200, CD276, CD63, CD81, CD82, CDC25B, CDIPT, CDK19, CDKN1A, CDKN1B, CDKN1C, CDS2, CEBPD, CELF2, CELSR1, CEMIP, CEP126, CEP68, CEP85L, CERT1, CES2, CFAP36, CFB, CFP, CHMP2A, CHMP3, CHPF2, CHST11, CHST12, CHST15, CIC, CLASP1, CLCN7, CLDN15, CLDN5, CLEC10A, CLEC14A, CLIP3, CLSTN3, CLU, CMBL, CMIP, CMKLR1, CMTM3, CNNM3, CNOT12, CNOT6L, COL16A1, COL17A1, COL18A1, COL3A1, COL4A5, COL5A2, COL6A1, COL8A2, COL9A2, COLEC12, CORO1B, CPD, CPNE5, CPQ, CPTP, CRADD, CRAT, CRBN, CREB1, CREBRF, CREM, CRIP2, CRTAC1, CRTAP, CRYL1, CSDE1, CSF1, CSF2RB, CTBS, CTDSP1, CTDSP2, CTDSPL, CTNND1, CTNS, CTSD, CTSF, CTSO, CTTNBP2NL, CUEDC2, CUL7, CUX1, CX3CL1, CXCL16, CXXC5, CYB561A3, CYB5D2, CYBA, CYBRD1, CYFIP2, CYLD, CYP1A1, CYTH2, CYYR1, DAB2IP, DACT1, DALRD3, DAP, DAPK1, DCAF11, DCAF6, DCAKD, DCHS1, DCP1B, DCTN4, DDAH2, DDB1, DDIT4, DDR1, DDRGK1, DDX54, DECR1, DENND4C, DGKQ, DGLUCY, DHRS1, DHRS7, DHX58, DIP2B, DIXDC1, DKK2, DLG1, DLG4, DLL1, DMWD, DNAAF4, DNAJC14, DNAL4, DNASE2, DNMT3A, DOCK1, DOCK4, DOCK6, DOK4, DPP7, DPY19L3, DRAM2, DST, DSTYK, DTX3L, DUSP1, DUSP3, DUSP4, DUSP5, DYM, DYNC1H1, DYNC2H1, DYNC2LI1, DYRK1B, ECHDC3, ECM1, ECPAS, EDC3, EDEM2, EDNRB, EEF1G, EEF2, EEIG1, EFNA5, EFNB1, EGFR, EGR1, EHMT2, EIF3E, EIF3F, EIF3G, EIF3H, EIF3L, EIF4B, EIF4EBP2, ELF1, ELF4, ELK1, ELK4, ELMOD1, ELN, ELOVL5, EMC10, EMILIN1, EMP3, ENTPD1, EPAS1, EPHB2, EPHB4, EPHX1, EPN1, ERAP1, ERBIN, ERGIC3, ERMAP, ERMP1, ESR2, ESYT2, ETFB, ETHE1, ETS1, EVC, EVI5L, EXOC3L1, EXOC4, EXT2, F11R, F2RL2, F2RL3, F3, FAHD2A, FAM117B, FAM171A1, FAM171B, FAM174B, FAM234A, FAM78A, FANCF, FBLIM1, FBLN2, FBN1, FBXL17, FBXL7, FBXO36, FBXO46, FBXW5, FCGRT, FCHO1, FCHO2, FDXR, FES, FGD1, FGFR3, FHIP2A, FKBP10, FKBP8, FKBP9, FLII, FMNL3, FNDC4, FOS, FOSB, FOXC1, FOXF1, FOXK1, FOXN3, FOXO1, FOXO3, FOXO4, FOXP1, FPGT-TNNI3K, FRAT1, FRMD8, FRS3, FRY, FTH1, FTL, FUCA1, FXR1, G6PD, GAA, GAB1, GABARAP, GABARAPL1, GADD45A, GALC, GALNT15, GALNT2, GANAB, GAS2L1, GAS6, GATA6, GBGT1, GBP2, GBP4, GCLC, GCNT2, GDPD5, GFOD2, GGT5, GID4, GID8, GIMAP1, GIMAP2, GIPC3, GJA4, GJA5, GLB1, GLI3, GLIS2, GLIS3, GLMP, GLTP, GLUL, GM2A, GMDS, GMPR, GNA13, GNAI1, GNAS, GNB2, GNS, GPANK1, GPATCH3, GPBP1L1, GPER1, GPR143, GPR153, GPR161, GPR162, GPR37, GPRASP2, GPSM3, GPX3, GRAMD1B, GRAMD2B, GRAMD4, GRINA, GRK5, GRN, GSDME, GSE1, GSN, GSTM4, GTF2IRD1, GTF2IRD2B, H1-2, H3-3A, H6PD, HADHB, HBP1, HDAC11, HDAC5, HDLBP, HEBP1, HEBP2, HECA, HELZ2, HERC1, HEXA, HEY1, HEY2, HGF, HID1, HIF1AN, HIF3A, HIP1, HIPK3, HIVEP2, HLA-A, HLA-E, HMG20A, HMGCL, HMOX1, HOGA1, HOXA5, HOXC9, HOXD8, HPS1, HSD17B11, HSD17B14, HSPA12B, HSPA2, HSPB1, HSPG2, HTR2B, HTRA1, HTRA3, HVCN1, ICAM1, IDH2, IDS, IFFO2, IFI27L2, IFIH1, IFITM1, IFITM3, IFT140, IFT22, IFT43, IFT70A, IGBP1, IGF1R, IGF2, IGF2R, IGFBP4, IL17RC, IL18R1, IL1R1, IL33, ILRUN, INF2, ING4, INKA1, INPP4A, INPP5K, INPPL1, INSR, INTS1, IRAK2, IRF2BP2, IRF6, IRF7, IRS2, ISG20, ISY1-RAB43, ITFG1, ITGA10, ITGB4, ITM2B, ITPKB, ITPR2, ITPRIP, JAG2, JMY, JUN, JUNB, JUND, JUP, KANK2, KANK3, KAT6B, KAT7, KATNAL2, KBTBD11, KCNAB2, KCNMB4, KCNN3, KCNN4, KCTD12, KDELR1, KDM4C, KDM5A, KDM5B, KDM7A, KDR, KEAP1, KIAA0319L, KIAA0513, KIAA0930, KIAA1614, KIF13B, KIF26A, KIF3B, KIF3C, KLF10, KLF11, KLF13, KLF15, KLF16, KLF2, KLF4, KLF9, KLHL24, KLHL28, KLHL3, KLHL5, KLRD1, KMT2A, KMT2C, KNDC1, KRT8, KYNU, L1CAM, LACTB, LAMA5, LAMB3, LAMC1, LAMP1, LAMP2, LAMTOR1, LAPTM4B, LCA5, LCOR, LDB2, LEPR, LETMD1, LFNG, LGALS3, LGALS9, LGR4, LHFPL2, LIMD2, LIMS1, LIMS2, LIPA, LMBR1, LMBRD1, LMO2, LMX1B, LPP, LRBA, LRFN4, LRP1, LRP10, LRP11, LRP5, LRRC1, LRRC27, LRRC32, LRRC49, LRRC61, LRRC75A, LRRC75B, LRRC8A, LTA4H, LTAP1, LTBP1, LTBP3, LTBP4, LTBR, LYN, LYPLA2, LYST, LYVE1, MAFB, MAFF, MAGED4B, MAGI2, MAN1A1, MAN1B1, MAN2B1, MAN2B2, MANBA, MAP1S, MAP2K2, MAP2K5, MAP4K2, MAPK8IP1, MAPKAPK2, MARCHF8, MARF1, MARK4, MARVELD1, MAX, MBNL1, MDK, MED13L, MED16, MED9, MEDAG, MEF2A, MEF2C, MEGF6, MEGF8, MEIS2, METRNL, METTL23, MEX3B, MEX3C, MFAP2, MFGE8, MFNG, MFRP, MFSD6, MGAT1, MGAT4B, MIB1, MIB2, MICAL1, MICOS10-NBL1, MIF4GD, MINDY1, MINK1, MKNK2, MKRN1, MLLT1, MLLT3, MLLT6, MLYCD, MMP1, MMP15, MMP2, MMRN1, MMRN2, MN1, MOSPD3, MPZL3, MRC2, MRPL10, MS4A6A, MSL2, MTA1, MTA3, MTCH1, MTHFR, MTMR2, MTMR3, MTSS1, MTURN, MVB12A, MVP, MXD4, MXI1, MYLIP, MYLK, MYO1D, MYO7A, MYRIP, MYZAP, N4BP2L1, NAB2, NACAD, NAGLU, NAGPA, NALF1, NAMPT, NAP1L1, NATD1, NBEA, NBR1, NCKAP5, NCOA3, NCOA7, NDRG1, NDRG4, NDUFB5, NECAB3, NEK11, NEO1, NF1, NFAT5, NFATC1, NFATC3, NFIB, NFKBIA, NFYC, NHERF2, NHSL3, NID1, NIPAL3, NIPSNAP2, NISCH, NLRP1, NNT, NOA1, NOAZFP, NOB1, NOL3, NOP53, NOS3, NOTCH1, NOVA2, NPC2, NPEPPS, NPR1, NPTX1, NQO1, NR1D1, NR1D2, NR1H3, NR2F2, NR3C1, NR4A1, NRBP1, NRG3, NRN1, NRP2, NRROS, NSMF, NTAN1, NUCB1, NUDT18, NUDT7, NXN, NXPE3, NYNRIN, OAZ2, OBSL1, OR2C3, OR7D2, ORAI1, ORAI2, OSBP, OSBP2, OSBPL5, OTUD1, OTUD5, OXR1, P3H3, PABPC1, PABPC4L, PACS1, PACS2, PACSIN3, PALLD, PALM, PANX2, PAPLN, PAPSS2, PAQR8, PARD3B, PBX1, PBXIP1, PCBP1, PCBP2, PCBP4, PCDH7, PCDHB14, PCDHGA11, PCDHGA4, PCDHGA6, PCDHGA7, PCDHGB7, PCGF1, PCGF2, PCMTD1, PCNX2, PCNX3, PDCD4, PDCL, PDE10A, PDE2A, PDE4C, PDE8A, PDK2, PDK4, PDLIM1, PDLIM4, PDXDC1, PECAM1, PELI2, PELI3, PER1, PEX1, PEX16, PFKL, PGAP1, PGAP3, PGAP6, PGLS, PHC2, PHF20, PHLDB3, PHOSPHO2-KLHL23, PI16, PIEZO2, PIGS, PIGT, PIK3C2B, PIK3IP1, PIK3R3, PINK1, PIP5K1C, PKD1L1, PKHD1L1, PKN1, PLA2G12A, PLA2G15, PLA2G4C, PLAAT3, PLAC8, PLAC9, PLBD2, PLCD3, PLCG1, PLCG2, PLCL1, PLD1, PLD2, PLD3, PLEC, PLEKHA4, PLEKHM1, PLEKHM2, PLEKHO2, PLIN2, PLOD1, PLOD3, PLPP1, PLPP2, PLPP3, PLPPR2, PLSCR3, PLTP, PLVAP, PLXNA3, PLXNB1, PLXND1, PMCH, PMEPA1, PMF1-BGLAP, PMP22, PMVK, PNPLA2, PNPLA6, PNPO, PNRC1, POC1B-GALNT4, POGZ, POLR1D, POLR2M, POR, PORCN, POU6F1, PPARA, PPCS, PPIAL4G, PPIC, PPL, PPM1L, PPM1M, PPP1R11, PPP1R12C, PPP1R16A, PPP1R3D, PPP1R3F, PPP2R5C, PPP3CA, PPT2, PRCP, PRDX5, PRKAA2, PRKAR1A, PRKAR1B, PRKD2, PRMT2IP, PRR5, PRRT3, PRXL2A, PSAP, PSKH1, PSORS1C1, PTGIS, PTGR1, PTGR3, PTGS1, PTGS2, PTHLH, PTMS, PTPRG, PTPRH, PTPRK, PTPRM, PWWP2B, PXN, QPCT, R3HDM4, RAB13, RAB29, RAB31, RAB34, RAB3IL1, RAB40C, RAB5B, RABGAP1, RABGAP1L, RACK1, RALGAPA2, RALGAPB, RANBP10, RAP2B, RAPGEF4, RAPGEF5, RAPH1, RARG, RASA4, RASGRP3, RASIP1, RB1CC1, RBCK1, RBFOX2, RBM15B, RCBTB2, RDX, RELB, RENBP, RETREG2, RETSAT, RFX1, RHBDD2, RHOG, RHOJ, RHOQ, RHOU, RING1, RNASE1, RNASE4, RNASEK, RNF103, RNF11, RNF125, RNF130, RNF141, RNF187, RNF213, RNF44, RNPEPL1, ROBO3, ROGDI, ROR1, RPAIN, RPL12, RPL22, RPL26, RPP25, RPS12, RPS2, RPS29, RPS6KA2, RRAGC, RREB1, RSBN1, RSF1, RTL5, RTN2, RUNX1T1, RUSC1, RXRA, RXRB, RYBP, S1PR1, SASH1, SATB1, SAV1, SBF2, SCAMP1, SCARA3, SCARB2, SCD5, SCPEP1, SCUBE1, SDC3, SDCBP, SDSL, SEC14L2, SEL1L3, SELE, SELENON, SEMA4C, SEMA6A, SEMA6C, SEPTIN6, SEPTIN9, SERF1A, SERGEF, SERINC1, SERINC3, SERINC5, SERPINB1, SERPINB6, SESTD1, SGSH, SGSM3, SHANK3, SHC1, SHC2, SHISA2, SHISA5, SHKBP1, SHROOM2, SIDT2, SIGIRR, SIK2, SIPA1, SIRPA, SLC12A2, SLC12A7, SLC16A1, SLC16A13, SLC17A5, SLC1A1, SLC22A4, SLC25A6, SLC26A11, SLC27A1, SLC27A3, SLC29A1, SLC29A3, SLC2A10, SLC2A3, SLC30A1, SLC35E2B, SLC35H1, SLC37A2, SLC38A12, SLC38A9, SLC39A11, SLC40A1, SLC41A3, SLC44A1, SLC44A2, SLC45A4, SLC48A1, SLC4A11, SLC6A6, SLC7A11, SLC7A7, SLC7A8, SLC9A7, SLC9A9, SLCO2A1, SLCO4A1, SLFN5, SLU7, SMAD3, SMAD6, SMAD7, SMARCA1, SMOX, SMPD1, SNCA, SNN, SNRK, SNX18, SNX29, SNX30, SNX33, SNX9, SOCS3, SOCS5, SOCS6, SOCS7, SORBS1, SORT1, SOX12, SOX4, SP1, SPACA9, SPACDR, SPARC, SPATA20, SPATA7, SPIRE2, SPRED1, SPRY1, SPSB1, SPSB3, SPTAN1, SQSTM1, SRC, SRL, SRPK2, SRPX, SSBP2, SSBP3, SSH1, ST13, ST6GAL1, ST6GALNAC3, ST6GALNAC6, ST8SIA6, STAP2, STARD3, STARD7, STARD8, STAT5A, STAT6, STAU1, STBD1, STC1, STIM1, STING1, STK11, STK24, STOM, STON1, STRBP, STX3, SUCO, SUFU, SULT1A1, SUMO2, SURF1, SV2A, SYBU, SYF2, SYNE2, SYNJ1, SYNPO, SYT1, SYT11, SZRD1, TAMALIN, TANC1, TANC2, TAOK1, TBC1D10A, TBC1D15, TBC1D17, TBC1D22A, TBC1D8, TBL1XR1, TBXA2R, TCEA2, TCEAL9, TCF15, TCF4, TCIRG1, TCN2, TCP11L2, TEK, TEX264, TFEB, TFPI, TGFB1, TGFB1I1, TGFBR3, TGM2, THBD, THEMIS2, THRA, THSD7A, TIE1, TIMP2, TIPARP, TIPE3, TK2, TKT, TLE2, TLE3, TLE4, TLL1, TLN2, TLNRD1, TM9SF4, TMBIM1, TMBIM4, TMBIM6, TMC6, TMCO4, TMEM101, TMEM127, TMEM132A, TMEM150A, TMEM164, TMEM17, TMEM184B, TMEM200A, TMEM204, TMEM219, TMEM245, TMEM255B, TMEM256, TMEM35A, TMEM37, TMEM38A, TMEM63B, TMEM64, TMEM94, TMEM98, TMOD1, TMOD3, TMT1A, TMTC1, TNFAIP1, TNFAIP3, TNFAIP8, TNFRSF1A, TNFRSF1B, TNFSF12-TNFSF13, TNFSF9, TNIP1, TNKS, TNRC6B, TOLLIP, TOM1, TOR4A, TP53I11, TP53I3, TP53INP1, TP53INP2, TPCN1, TPP1, TPRG1L, TRANK1, TRAPPC9, TRIM13, TRIM33, TRIM34, TRIM47, TRIM8, TRPM4, TRPV4, TRRAP, TSC2, TSC22D1, TSC22D3, TSC22D4, TSHZ1, TSKU, TSPAN11, TSPAN31, TSPAN7, TSPAN9, TTBK2, TTC28, TTC3, TTC33, TTC39A, TTC7B, TUBG2, TULP4, TXNDC16, TXNIP, TYMP, UBAC2, UBALD2, UBE2H, UBE2L6, UBE2Q1, UBE2R2, UBE4B, UBL7, UBR4, UBXN6, UFC1, ULK1, UNC119B, UNC13A, UNC45A, UNC5B, UNC93B1, UQCRB, USF2, USP11, USP32, USP34, USP6, VAC14, VAT1, VAV2, VEGFA, VGLL4, VIM, VIPAS39, VIPR1, VPS13B, VPS13C, VPS41, VWCE, VWF, WARS2, WASF2, WASL, WBP1, WBP1L, WBP2, WDR19, WDR26, WDR81, WDSUB1, WFS1, WIPI2, WNK1, WNT9A, WSCD1, WWOX, WWTR1, XPR1, YAP1, YIPF3, YPEL1, ZBED6, ZBTB4, ZBTB44, ZBTB46, ZC3H12C, ZC3H6, ZCCHC14, ZCCHC24, ZCCHC3, ZCCHC7, ZDBF2, ZDHHC14, ZEB2, ZER1, ZFAND3, ZFHX3, ZFP36, ZFP36L1, ZFP36L2, ZFP90, ZFTA, ZFTRAF1, ZFYVE1, ZHX2, ZMAT3, ZMAT5, ZMIZ1, ZNF217, ZNF277, ZNF292, ZNF322, ZNF33B, ZNF341, ZNF350, ZNF358, ZNF395, ZNF414, ZNF425, ZNF428, ZNF436, ZNF467, ZNF490, ZNF501, ZNF521, ZNF546, ZNF554, ZNF581, ZNF627, ZNF652, ZNF667, ZNF672, ZNF687, ZNF711, ZNF805, ZNF844, ZNF846, ZSWIM4, ZSWIM8

Column: mmc7.xlsx-DE_Lists-Unnamed_18
Genes (1643): ABCD3, ABCE1, ABCF2, ABHD10, ABRAXAS2, ACACA, ACADM, ACAT2, ACLY, ACOT7, ACSL4, ACTL6A, ACTR3, ACTR5, ADAM9, ADAMTS6, ADGRF5, ADGRL4, ADK, ADPGK, ADRM1, ADSS2, AFAP1L2, AFF3, AFG2A, AFMID, AGL, AGPAT5, AGPS, AHSA1, AIMP2, AIRIM, AJUBA, AK2, ALCAM, ALDH1B1, ALDH1L2, ALG11, ALG14, ALG6, ALYREF, AMD1, AMOTL2, ANAPC10, ANAPC2, ANAPC5, ANAPC7, ANGPT1, ANGPT2, ANK3, ANKRD16, ANKRD18B, ANKRD49, ANLN, ANTXR1, ANXA1, ANXA3, AP1M1, AP4B1, APAF1, APBA1, APC, APEX1, API5, APLN, APOBEC3B, APTX, ARCN1, ARHGAP11A, ARHGAP18, ARHGAP19, ARHGAP22, ARHGAP24, ARHGAP29, ARHGEF10, ARHGEF19, ARHGEF28, ARHGEF39, ARIH2, ARL1, ARL13B, ARL6IP1, ARMC1, ARMC6, ARMC8, ARPC2, ARPC5, ARPC5L, ARSJ, ARSK, ASB9, ASCC3, ASF1B, ASL, ASPH, ASPM, ATAD2, ATAD3B, ATAD5, ATG12, ATG16L1, ATG4A, ATG4C, ATIC, ATP5F1B, ATP5MG, ATR, AURKA, AURKB, B4GALT2, BANF1, BASP1, BBS4, BCCIP, BCL10, BIRC5, BLM, BMAL2, BMX, BOLA3, BOP1, BORA, BPGM, BRCA1, BRCA2, BRCC3, BRD8, BRIP1, BRIX1, BUB1, BUB1B, BUB3, BUD23, BYSL, BZW1, C11orf58, C14orf119, C17orf75, C19orf33, C1GALT1C1, C1QBP, C1orf226, C21orf58, C3orf52, C4orf46, C5orf34, CAAP1, CACYBP, CAD, CALD1, CALM2, CALU, CAP1, CAPN2, CAPN7, CAPRIN1, CAPZA1, CARS2, CASP7, CBFB, CBR4, CBX3, CCAR1, CCAR2, CCDC12, CCDC138, CCDC14, CCDC15, CCDC150, CCDC18, CCDC66, CCDC77, CCDC82, CCDC85C, CCDC88A, CCNA1, CCNA2, CCNB1, CCNB2, CCND1, CCNE2, CCNF, CCNL2, CCP110, CCSAP, CCT2, CCT3, CCT4, CCT5, CCT6A, CCT7, CCT8, CCZ1, CD302, CD34, CD44, CDC123, CDC20, CDC25A, CDC25C, CDC27, CDC40, CDC42BPA, CDC45, CDC50A, CDC6, CDC7, CDCA2, CDCA3, CDCA5, CDCA7, CDCA7L, CDCA8, CDH5, CDK1, CDK2, CDK5RAP1, CDK7, CDKN2C, CDKN3, CDR2, CDT1, CEBPZ, CENATAC, CENPA, CENPE, CENPF, CENPI, CENPK, CENPL, CENPM, CENPN, CENPO, CENPP, CENPQ, CENPT, CENPU, CENPV, CENPW, CEP128, CEP152, CEP170, CEP295, CEP44, CEP55, CEP57L1, CEP72, CEP76, CEP78, CEP83, CEP85, CEP95, CFAP20, CHAC2, CHAF1A, CHAF1B, CHCHD1, CHCHD2, CHCHD3, CHD1L, CHEK1, CHEK2, CHORDC1, CHRNA5, CHTF18, CIAO1, CIAO2A, CIAPIN1, CIP2A, CISD1, CIT, CKAP2, CKAP2L, CKAP5, CKLF, CKS1B, CKS2, CLASP2, CLDND1, CLINT1, CLIP1, CLSPN, CMSS1, CNIH4, CNOT7, COA4, COBLL1, COG3, COIL, COL13A1, COMMD3-BMI1, COPS3, COPS4, COPS5, COPS6, COPS7B, COQ2, COQ3, CORO1A, COX20, CPAP, CPNE7, CPSF2, CPSF3, CRACR2A, CREG2, CRIM1, CRLF3, CRY1, CRYZ, CSE1L, CSTF2, CSTF3, CTPS1, CTU2, CUL1, CUL2, CWC22, CWF19L2, CXADR, CXCL11, CXCR4, CYB5B, CYB5D1, CYB5R2, CYC1, CYCS, CYP51A1, CYRIB, DARS2, DAZAP1, DBF4, DBF4B, DBI, DBR1, DCAF13, DCAF15, DCK, DCLRE1B, DCLRE1C, DCPS, DCUN1D5, DDA1, DDI2, DDIAS, DDX1, DDX10, DDX11, DDX18, DDX21, DDX23, DDX39A, DDX39B, DDX47, DDX49, DDX5, DDX52, DDX55, DEGS1, DEK, DENR, DEPDC1, DEPDC1B, DESI1, DFFB, DGCR8, DGUOK, DHCR24, DHFR, DHX15, DHX29, DIAPH3, DIS3, DIS3L, DKC1, DKK1, DLAT, DLGAP5, DMD, DMTF1, DNA2, DNAH14, DNAJA1, DNAJA3, DNAJB11, DNAJB12, DNAJB14, DNAJC10, DNAJC11, DNAJC2, DNAJC24, DNAJC8, DNAJC9, DNLZ, DNM1L, DNMT1, DNTTIP2, DOCK8, DONSON, DPF3, DPH3, DPH7, DPM1, DR1, DSCC1, DSEL, DSN1, DTYMK, DUT, DYNC1I2, DYNC1LI2, DYNLL1, E2F1, E2F4, E2F8, EBNA1BP2, EBP, ECT2, EDEM1, EDRF1, EED, EFHD2, EFTUD2, EHD4, EIF1AX, EIF2B3, EIF2S1, EIF4A3, EIF4E, EIF4G2, EIF5, EIF5A, ELAC2, ELAPOR2, ELOA, ELOVL6, ELP1, EME1, EMG1, ENC1, ENDOG, ENG, ENO1, ENOPH1, ENOSF1, ENTPD6, ENTR1, EPRS1, ERCC3, ERCC6L, ERH, ERI1, ERLIN1, ERO1A, ESCO2, ESPL1, ETV5, EVA1A, EXO1, EXOC6, EXOG, EXOSC10, EXOSC2, EXOSC3, EXOSC7, EXOSC8, EXOSC9, EZH2, FABP4, FABP5, FADS3, FAHD1, FAM111A, FAM111B, FAM13B, FAM156A, FAM161A, FAM177A1, FAM216A, FAM24B, FAM32A, FAM3C, FAM89A, FANCA, FANCD2, FANCI, FANCM, FAR1, FARSB, FASTK, FASTKD1, FASTKD2, FBXO5, FCF1, FDPS, FEN1, FER, FGFR1OP2, FH, FIGNL1, FILIP1, FIP1L1, FIRRM, FITM2, FKBP14, FKBP3, FKTN, FLOT1, FN3KRP, FNDC3B, FOSL1, FOXJ3, FOXM1, FOXRED1, FPGT, FRMD3, FRMD4A, FRMD5, FSAF1, FSBP, FTSJ1, FUBP1, FUS, FYRD1, G2E3, G3BP1, G3BP2, GAL, GALNT6, GAPVD1, GART, GATC, GEMIN2, GEMIN4, GEMIN5, GEMIN6, GEN1, GFM1, GFM2, GGH, GIN1, GINS1, GINS2, GINS4, GJA1, GLIPR1, GLO1, GLRX5, GLS, GMFB, GMNN, GMPPB, GNAI3, GNL2, GNL3, GNPDA2, GNPNAT1, GOLGA8B, GOLM1, GOLT1B, GPAM, GPATCH11, GPD2, GPN3, GPR180, GPR4, GPSM2, GPX8, GRB2, GRWD1, GSDMC, GSR, GSTCD, GTF2A2, GTF2F2, GTF2H2, GTF2H2C_2, GTF2IRD2, GTF3A, GTF3C4, GTPBP4, GTSE1, GXYLT1, H2AX, H2AZ1, HACD2, HACD3, HARS1, HAT1, HAUS2, HAUS3, HAUS6, HAUS8, HDAC1, HDAC2, HDAC9, HEATR1, HFE, HHIP, HIGD1A, HIRIP3, HJURP, HK2, HLTF, HMGA2, HMGB2, HMGCR, HMGCS1, HMGN2, HMMR, HMOX2, HNMT, HNRNPDL, HNRNPF, HNRNPK, HNRNPL, HPDL, HPF1, HPS5, HRAS, HRH1, HSD17B2, HSD17B7, HSP90AA1, HSPA1A, HSPA4, HSPA4L, HSPA5, HSPA9, HSPD1, HSPE1, HSPH1, HYCC1, HYI, HYPK, IARS1, IBTK, IDH1, IDH3A, IDI1, IFRD1, IFRD2, IGF2BP3, IKBIP, ILF2, ILF3, ILKAP, IMMT, IMP3, IMPA1, INCENP, INHBA, INSIG1, INSIG2, INTS13, INTS2, IPO5, IPO7, IQCC, IQGAP3, ITGB3BP, ITGBL1, ITSN1, IWS1, JMJD6, JPT1, KANK1, KARS1, KATNBL1, KCTD9, KDM1A, KHDC4, KHDRBS3, KHK, KHSRP, KIAA0586, KIAA1549L, KIF11, KIF14, KIF15, KIF18A, KIF18B, KIF20A, KIF20B, KIF22, KIF23, KIF24, KIF2C, KIF3A, KIF4A, KIF5B, KIFC1, KIT, KLF5, KMT5A, KNL1, KNOP1, KNSTRN, KNTC1, KPNA2, KPNA3, KPNA4, KPNA6, KRR1, KRT18, KRT80, L3HYPDH, LAMP3, LARP4, LARS1, LARS2, LDHA, LDLR, LIG1, LIMA1, LIN54, LIN9, LLPH, LMAN1, LMNB1, LOX, LPCAT1, LRIG1, LRP8, LRR1, LRRC40, LRRC59, LTV1, LUC7L, LUC7L2, MAD2L1, MAD2L1BP, MAGOH, MAGOHB, MAK16, MAMDC2, MANEA, MANF, MAP2K6, MAP3K4, MAP4, MAPK14, MAPRE2, MASTL, MATR3, MBD1, MCAM, MCFD2, MCM10, MCM2, MCM3, MCM4, MCM5, MCM6, MCM7, MCM8, MCMBP, MDH1, MED18, MED22, MED8, MELK, MEOX2, MERTK, MESD, METTL2B, METTL3, METTL4, METTL8, MFN1, MFSD2A, MGAT2, MGLL, MGME1, MICAL2, MICB, MICOS10, MIS12, MIS18BP1, MKI67, MLH1, MLKL, MME, MMS22L, MNS1, MOB4, MORF4L2, MPHOSPH10, MPHOSPH6, MPHOSPH9, MPP4, MRE11, MRPL13, MRPL16, MRPL17, MRPL18, MRPL20, MRPL24, MRPL27, MRPL3, MRPL30, MRPL32, MRPL35, MRPL36, MRPL39, MRPL52, MRPL55, MRPL58, MRPS10, MRPS12, MRPS18C, MRPS23, MRPS28, MRPS35, MRPS6, MRS2, MRTO4, MS4A2, MSH2, MSH6, MSMO1, MSTO1, MT1E, MT1X, MT2A, MTBP, MTCL2, MTERF3, MTFR2, MTHFD1, MTHFD1L, MTHFD2, MTMR6, MTREX, MVK, MXD3, MYBL1, MYBL2, MYCBP, MYDGF, MYEOV, MYO1B, MYO5C, MYSM1, MZT1, N4BP3, NAA15, NAA20, NAA50, NAE1, NAP1L4, NARS1, NAV3, NBN, NCAPD3, NCAPG, NCAPG2, NCAPH, NCAPH2, NCBP1, NCBP2, NCEH1, NCLN, NCOA5, NDC1, NDC80, NDEL1, NDOR1, NDUFA6, NDUFA9, NDUFB6, NDUFS1, NDUFS7, NEDD1, NEDD4L, NEDD8, NEGR1, NEIL2, NEIL3, NEK2, NEK3, NELFCD, NETO2, NEXN, NF2, NGDN, NHP2, NIBAN2, NIF3L1, NIFK, NIP7, NIPAL1, NLN, NMD3, NME1, NME1-NME2, NMT1, NOC3L, NOG, NOL10, NOL11, NOL12, NOL6, NOLC1, NOP14, NOP16, NOP2, NOP56, NPM3, NPTN, NR2C1, NR5A2, NRARP, NRAS, NRGN, NSD2, NSD3, NSFL1C, NSUN2, NT5C2, NT5E, NTM, NUDC, NUDCD1, NUF2, NUP107, NUP133, NUP155, NUP205, NUP35, NUP42, NUP43, NUP50, NUP54, NUP58, NUP62, NUP85, NUP88, NUP93, NUP98, NUS1, NUSAP1, NUTF2, NXT1, OAS3, ODC1, ODF2L, OGFOD1, OGFRL1, OIP5, OLFML3, OPA1, ORC1, ORC2, ORC5, ORC6, OSGEP, OTUD3, OTUD4, OTUD6B, OXSR1, P2RY2, PABIR2, PAICS, PAK1IP1, PALB2, PALMD, PAM16, PAPOLA, PAQR3, PARG, PARP2, PARP4, PARPBP, PASK, PAWR, PAXBP1, PBK, PCCB, PCID2, PCLAF, PCMT1, PCNA, PDCD10, PDCD1LG2, PDE12, PDE4DIP, PDE7B, PDHB, PDIA6, PDSS1, PEA15, PEG10, PFAS, PFKFB3, PFKP, PFN1, PGAM1, PGAM5, PGF, PGK1, PGM2, PGM3, PHACTR1, PHACTR2, PHAX, PHB1, PHF10, PHF19, PHGDH, PHLDB2, PIF1, PIGA, PIGU, PIGW, PIGY, PILRB, PIMREG, PINX1, PIP5K1A, PITPNB, PITRM1, PKIG, PKM, PKMYT1, PKN2, PKNOX1, PLAT, PLAU, PLAUR, PLIN3, PLK1, PLK4, PLOD2, PLRG1, PLSCR1, PLXNA2, PM20D2, PMF1, PMM2, PMS1, PNMA2, PNO1, PNP, PNPT1, PNRC2, POC1A, POGLUT3, POLA1, POLA2, POLD1, POLD2, POLD3, POLE2, POLE3, POLG2, POLH, POLQ, POLR1B, POLR1C, POLR1E, POLR1F, POLR1G, POLR2B, POLR2D, POLR2E, POLR2F, POLR2H, POLR2K, POLR3B, POLR3F, POLR3G, POLR3H, POLR3K, POMP, POP1, POP4, POP7, PPA1, PPAT, PPFIA1, PPIA, PPID, PPIF, PPIH, PPIL1, PPIP5K2, PPP1CC, PPP1R12B, PPP1R21, PPP1R8, PPP2CA, PPP2R5E, PPP4R2, PPP4R3B, PPP5C, PPRC1, PQBP1, PRC1, PRDM15, PRDX3, PRDX4, PRDX6, PREB, PRELID1, PRELID3A, PRELID3B, PRIM2, PRKAA1, PRKAG2, PRKCE, PRMT1, PRMT5, PRMT7, PRNP, PRP4K, PRPF19, PRPF3, PRPF31, PRPF38B, PRPF4, PRPF40A, PRPS1, PRPS2, PRR11, PSAT1, PSMA2, PSMA4, PSMC1, PSMC2, PSMC3, PSMC3IP, PSMC6, PSMD1, PSMD10, PSMD11, PSMD12, PSMD14, PSMD2, PSMD6, PSMD7, PSMD9, PSME3, PSME4, PSMG1, PSPC1, PSPH, PSRC1, PTCD3, PTGES3, PTPN1, PTPRF, PTRH2, PTTG1, PTX3, PUF60, PUM3, PUS1, PVR, PWP1, PYROXD1, QNG1, QRICH1, QRSL1, QSOX2, RAB1A, RAB33B, RAB5A, RAB8A, RABEPK, RABGGTB, RABL3, RACGAP1, RAD1, RAD18, RAD21, RAD23B, RAD51, RAD51AP1, RAD54L, RAI14, RAN, RANBP1, RANBP3, RANBP6, RANGAP1, RARS1, RASSF1, RBBP7, RBFA, RBL1, RBM12, RBM17, RBM25, RBM26, RBM39, RBMS1, RBMX, RBMXL1, RBX1, RCL1, RDH11, RECQL, RECQL4, REEP4, RELL1, RFC1, RFC2, RFC3, RFC4, RFC5, RFWD3, RGS4, RHEB, RIC8A, RIF1, RINT1, RIOK1, RIOX2, RLIG1, RMC1, RMI1, RNASEH1, RNASEH2A, RNF144B, RNF19A, RNF26, RNF6, RNPS1, ROBO4, RPA1, RPA2, RPE, RPF2, RPL36AL, RPL39L, RPL41, RPN1, RPP14, RPP30, RPRD1A, RPS19BP1, RPS26, RPS6KA4, RRM1, RRM2, RRP15, RRP7A, RRS1, RSAD1, RSBN1L, RSL1D1, RTCA, RTN4, RUMY1, RUMY4, RUVBL1, RUVBL2, SAAL1, SACK1D, SACM1L, SACS, SAE1, SAFB2, SANBR, SAPCD2, SASS6, SAXO6, SBDS, SCAF11, SCLT1, SCN8A, SEC23B, SEC23IP, SEC61G, SELENOI, SEMA3A, SENP3, SENP5, SEPTIN7, SEPTIN8, SERPINH1, SERTAD4, SETD3, SF3A3, SF3B1, SFPQ, SFXN1, SFXN4, SGMS2, SGO1, SGO2, SGTB, SHCBP1, SHISA3, SHLD2, SHMT1, SIVA1, SKA1, SKA2, SKA3, SKP2, SLC17A9, SLC19A1, SLC19A2, SLC25A10, SLC25A12, SLC25A15, SLC25A24, SLC2A1, SLC33A1, SLC38A5, SLFN11, SLFN12, SLFN13, SLIRP, SLMAP, SMC2, SMC4, SMC5, SMC6, SMG5, SMIM10, SMN1, SMPDL3A, SMS, SMURF2, SNCAIP, SNRNP25, SNRNP27, SNRNP40, SNRNP70, SNRPA1, SNRPB, SNRPB2, SNRPC, SNRPD1, SNRPD3, SNRPF, SNRPG, SOAT1, SORBS2, SPAG1, SPAG5, SPC24, SPC25, SPCS3, SPDL1, SPICE1, SPIN4, SPTBN5, SQLE, SRFBP1, SRM, SRP19, SRP72, SRP9, SRPRB, SRRM1, SRRT, SRSF10, SRSF11, SRSF2, SRSF3, SRSF5, SRSF6, SRSF7, SSBP1, SSR1, SSR3, STARD13, STC2, STEAP1, STEAP1B, STIL, STIP1, STK38, STK39, STMN1, STOML2, STT3B, STX2, SUCLG1, SUGP2, SULF2, SULT1E1, SUV39H1, SYDE1, SYNJ2BP, TACC3, TACO1, TAF13, TAF1B, TAF2, TAF5, TAF9, TAGLN2, TANGO6, TAP2, TARS1, TASOR2, TBC1D31, TBC1D4, TBCE, TBP, TCAF2, TCEA1, TCERG1, TCF19, TCOF1, TCP1, TCTA, TDG, TDP2, TEX15, TFAM, TFB2M, TFDP1, TFPI2, TGDS, THBS1, THEM4, THOC1, THOC2, THOP1, THSD1, THUMPD2, TIA1, TIAL1, TIMCC, TIMELESS, TIMM10, TIMM21, TIMM50, TIMM8A, TIMM8B, TIPIN, TIPRL, TK1, TM4SF18, TM7SF3, TMEM14B, TMEM154, TMEM165, TMEM171, TMEM181, TMEM212, TMEM237, TMEM62, TMEM88, TMEM97, TMPO, TMTC3, TMX1, TMX3, TNFRSF10A, TNFRSF12A, TNFSF4, TNRC6A, TOE1, TOMM22, TOMM40, TOMM5, TOMM6, TONSL, TOP2A, TOPBP1, TPD52L2, TPI1, TPM3, TPMT, TPX2, TRA2B, TRAP1, TRAPPC3, TRAPPC4, TRAPPC6B, TRAPPC8, TRDMT1, TRIAP1, TRIM14, TRIM28, TRIM61, TRIP13, TRMT10C, TRMT13, TRMT61B, TRMU, TROAP, TSEN15, TSFM, TSLIG3A, TSN, TSPAN15, TSR1, TTC1, TTC13, TTC27, TTC4, TTF1, TTF2, TTK, TTLL3, TTLL5, TUBA1A, TUBA1B, TUBA1C, TUBA8, TUBB, TUBB2A, TUBB4B, TUBB6, TUBD1, TUBG1, TUBGCP3, TUBGCP5, TXNDC11, TXNDC15, TXNDC9, TXNL4A, TXNL4B, TXNRD2, TYMS, TYW3, U2AF2, U2SURP, UACA, UBA2, UBA5, UBE2C, UBE2G2, UBE2K, UBE2N, UBE2S, UBE2T, UBE2V2, UBQLN1, UBXN2A, UCHL5, UCK2, UFM1, UHRF1, UIMC1, ULBP2, UMPS, UNKL, UQCC5, URB2, UROD, USP1, USP10, USP14, USP18, USP9Y, USPL1, UTP14A, UTP14C, UTP15, UTP20, UTP23, UTP4, UTP6, UXS1, VAPB, VCP, VDAC1, VDAC3, VKORC1L1, VMA12, VOPP1, VPS29, VPS35, VPS45, VRK1, WAPL, WASHC4, WDCP, WDFY4, WDHD1, WDR12, WDR33, WDR4, WDR43, WDR46, WDR62, WDR73, WDR74, WDR75, WDR76, WDR77, WDR90, WRAP53, WRN, WSB1, XBP1, XIRP2, XPA, XPO1, XPO4, XPOT, XRCC2, XRCC4, XRCC5, XRCC6, XTBD1, YARS1, YIPF6, YTHDC2, YWHAE, YWHAZ, ZC3H15, ZC3H7A, ZC3HC1, ZCCHC17, ZCCHC2, ZCCHC8, ZCCHC9, ZDHHC13, ZDHHC6, ZFYVE16, ZGRF1, ZMPSTE24, ZMYM1, ZNF121, ZNF185, ZNF215, ZNF22, ZNF266, ZNF268, ZNF326, ZNF367, ZNF511, ZNF518A, ZNF586, ZNF816-ZNF321P, ZNF823, ZNF841, ZNF845, ZRANB2, ZW10, ZWILCH, ZWINT, ZZZ3
